Paper: PMC12207203
Gene lists read by software from the paper's tables and supplementary files (Rummagene). Names were converted to human gene symbols, whatever the organism studied; row order is not kept.

Column: mr-5-3-mr-2025-0003.nxml-Table_1-B7Molecule
Genes (8): PDCD1LG2 CD80 NCR3LG1 HHLA2 VTCN1 ICOSLG CD276 CD86

Column: mr-5-3-mr-2025-0003.nxml-Table_1-Receptor
Genes (5): SELPLG TMIGD2 ICOS BTLA NCR3
